Paper: PMC11464426
Gene lists read by software from the paper's tables and supplementary files (Rummagene). Names were converted to human gene symbols, whatever the organism studied; row order is not kept.

Column: fphar-15-1447582.nxml-TABLE_2-Gene
Genes (7): ABL2, CDH23, EP300, ERBB2, HGF, SMARCA4, TP53
